Source: Rummagene, which extracts columns of genes from supplementary tables. Genes are given as human symbols even where the study used another organism, and not in the table's order.

Genes (13): EGR2, EGR3, MAX, MAZ, NFIL3, NFYA, NIPBL, SP1, SP2, TBP, TFAP2A, TFAP2C, ZBTB7A
Column: fgene-16-1554116.nxml-TABLE_5-TF

Genes (17): AQR, BCLAF1, DDX3X, DHX36, DROSHA, HDLBP, HNRNPA2B1, IGF2BP1, IGF2BP3, LIN28B, METTL1, MTDH, PCBP2, PRPF8, RBM15B, SND1, YBX1
Column: fgene-16-1554116.nxml-TABLE_7-RBP

Paper: PMC12020437
